Paper: PMC12680621
Source: Rummagene, which extracts columns of genes from supplementary tables. Genes are given as human symbols even where the study used another organism, and not in the table's order.

Column: 41467_2025_66034_MOESM1_ESM.pdf-2-S17
Genes (13): FAU, RPS17, RPS18, RPS19, RPS20, RPS21, RPS23, RPS24, RPS25, RPS26, RPS27, RPS28, RPS29
